Paper: PMC11636232
Gene lists read by software from the paper's tables and supplementary files (Rummagene). Names were converted to human gene symbols, whatever the organism studied; row order is not kept.

Column: 12964_2024_1970_MOESM1_ESM.xlsx-ONE-Input_for_pathway_analysis_after_cutoff
Genes (564): AARS1 ABCA7 ABCB10 ABCD1 ABHD12 ABRACL ACBD5 ACSL1 ACSM3 ACTL8 ADAMTS7 ADCY7 ADM2 ADRA2A ADRM1 AFF2 AGFG2 AIFM2 AKAP19 ALDH1B1 ALDH1L2 ALDH2 ALDH3B1 ALG5 ALOX5AP ANKS1A ANPEP ANTXR1 ANXA4 AP1B1 APAF1 APOL6 ARC ARHGAP18 ARHGAP45 ARID3A ARID3B ARK2N ARL10 ARRDC3 ASF1B ASIC1 ASMTL ASPH ATF4 ATG14 ATOSB ATP1B1 AURKB B3GALNT2 B4GALT6 BAALC BAHCC1 BCCIP BCL7A BCR BEST1 BNIP3L BRWD3 BTBD3 BTF3L4 BTG3 C1GALT1C1 C5orf15 C6orf120 CAD CAPN2 CAPN7 CAT CBX4 CCDC122 CCDC7 CCDC90B CD109 CD33 CD58 CD74 CD79A CD99L2 CDC37L1 CDC42BPG CDH5 CDKN1A CDT1 CEBPD CFAP44 CFL2 CFLAR CGN CHAC1 CHD3 CHKA CHMP5 CHPF CIZ1 CLCN5 CLDN12 CLEC16A CLIC4 CLPP CLUH CMTM4 CMTM7 CNDP2 COMMD6 CORO2A CPNE7 CPT1A CPXM1 CREBL2 CRIPT CRK CRTC2 CST3 CTNS CUX2 CWC15 CXCL8 DAAM1 DAP DAPK1 DAZAP2 DCPS DCTN6 DDA1 DENND11 DERL2 DHTKD1 DHX16 DHX8 DIPK1B DIXDC1 DNAJB5 DNASE2 DNMT3A DPP9 DPY30 DPYSL2 DRAM1 DRC8 DUSP16 DYNLL2 DYSF E2F2 ECI1 EDIL3 EEF2 EFHB EFHD2 EIF1 EIF2AK3 ELMO1 ELMOD2 EMSY EOGT EPB41L1 EPN1 EPOP ERO1A ERO1B ESYT1 ETV5 ETV6 EVI5L EVPL EXT2 FAM171A1 FANCC FASN FBXO41 FBXW2 FCHO2 FEN1 FEZ2 FGD4 FGFR1 FGGY FIBP FJX1 FLNB FMNL2 FNIP2 FOXK2 FOXO4 FUCA1 FUCA2 FURIN G6PD GAA GABPB2 GALNT3 GALNT6 GFPT1 GID8 GM2A GNA12 GNG12 GNS GOLGA5 GOLGB1 GPR137B GPR180 GPT2 GSDMB GSE1 GTF2F1 GTPBP1 GTSE1 GYPC HGF HGSNAT HIP1 HIP1R HIPK2 HIPK3 HPCAL1 ICAM1 IDH1 IL1B IL1RAP IMMP2L IMPA2 INCENP INIP INPP4B INTS1 IQSEC1 ITGA9 ITGB1 ITGB3BP ITPK1 JADE3 JDP2 JUN JUND JUP KATNAL1 KATNB1 KCTD12 KCTD5 KDELR1 KHSRP KIAA0319L KIFC1 KLF10 KPNA5 KSR1 LAGE3 LAMP1 LAPTM4A LIG1 LIMK1 LMAN1 LMLN LMNB2 LPCAT2 LRRC14 LRRC37B LRRC61 LSM14B LUZP1 LYL1 M6PR MAGEF1 MAP2K4 MAP2K7 MAP3K11 MAPK11 MAPRE2 MARVELD1 MAST1 MBD5 MBLAC2 MBOAT1 MCM5 MCM6 MCOLN2 MDM2 MED14 MEX3A MFN2 MFSD2B MGAM MGAT4A MGLL MIB1 MID1IP1 MIGA1 MKI67 MPO MPRIP MPZL1 MRPL33 MTOR MTSS1 MYC MYH10 MYORG MZT1 MZT2A NAA30 NACC2 NAGLU NANOS1 NAT10 NCAPD2 NCK2 NCKAP5L NCOA7 NDST1 NDUFB1 NECAP1 NEK7 NELFA NEU1 NEURL1 NFATC2 NHSL1 NHSL3 NISCH NLGN2 NLRC5 NOTCH3 NPM3 NPR3 NPRL3 NQO2 NR1H2 NR6A1 NRXN2 NT5E NUCB1 NUDT19 NUP210 NUP93 ORC1 OSCAR OXSR1 PABPC1 PACS1 PADI4 PAK4 PALD1 PARP1 PBXIP1 PC PCIF1 PDIA4 PDIA5 PDPR PFDN4 PFKFB3 PHF13 PHGDH PHLDB3 PIMREG PIP4K2A PIR PLAC8 PLBD2 PLCD3 PLEC PLEKHA3 PLP2 PLTP PLXND1 POLH POLR3A POLR3D POLRMT POP7 POR PPARGC1B PPP1R15A PRDM8 PRDX5 PRELID3B PRKCD PRKX PRMT2IP PRPF8 PRR11 PRRC2A PSAT1 PSEN1 PTPRF PTPRG PTS PXMP4 PYGB QKI QPCTL QSER1 RAB11B RABIF RAC2 RAI14 RAP2B RAPGEF1 RASSF2 RASSF3 RCAN3 RCOR1 RELL1 REXO1 RGS9 RHOG RICTOR RIMS3 RNF11 RNF144A RNF149 RNF150 RNF208 RNF38 RPL28 RPRD1A RPS15 RRP1B RSPH3 RXRA S100A9 SAPCD2 SAR1A SASH3 SCAMP5 SCAP SCYL2 SDE2 SEC23A SENP5 SERINC1 SERPINA1 SESN2 SET SGPL1 SGSM2 SHE SHISA2 SHLD2 SIN3B SIPA1L2 SLC16A3 SLC16A7 SLC17A5 SLC1A5 SLC25A12 SLC27A4 SLC29A1 SLC2A13 SLC2A4RG SLC30A6 SLC30A7 SLC35E2B SLC36A1 SLC38A1 SLC39A10 SLC39A14 SLC39A6 SLC45A3 SLC7A11 SLC7A5 SLU7 SMIM3 SMURF2 SNAPC1 SND1 SNRPA SPCS3 SPINT1 SPNS2 SPR SRPRA SRSF8 SS18 ST3GAL2 STAM2 STAT5B STC2 STK17B STK38 STMN3 STX7 STYX SUB1 SUCLG2 TADA2B TANC2 TBC1D8 TBKBP1 TEF TFDP1 TGFBR2 TGFBRAP1 THBD THOC6 THSD1 TK1 TKT TLN1 TLR2 TMA16 TMC8 TMED5 TMEM192 TMEM59 TMEM68 TMEM9B TMX3 TMX4 TNFSF13B TNIP2 TNRC18 TONSL TPCN1 TPRA1 TPRN TRAF7 TRIM25 TRIM8 TSHZ3 TSPAN33 TTI1 TTLL12 TTLL3 TUBB4A TYRO3 UBE2D2 UBE2J1 ULBP1 ULBP3 UPF1 USF2 USP13 USP40 USP44 VANGL1 VCL VDAC3 VDR VOPP1 VPS18 WDFY3 WDR18 XAB2 XYLB YES1 YIF1B YIPF6 YWHAG ZBTB41 ZBTB6 ZBTB7A ZER1 ZHX2 ZNF117 ZNF121 ZNF282 ZNF385C ZNF467 ZNF574 ZNF680 ZNF804A ZPR1

Column: 12964_2024_1970_MOESM1_ESM.xlsx-TWO-Input_for_pathway_analysis_after_cutoff
Genes (376): AACS AATF ABCA2 ABCA3 ABCC5 ABHD14B ACAP1 ACTG1 ACTN4 ADAM15 AKR1B1 AKT1S1 ALG9 AP1S2 AP2M1 AP3S1 APLP1 ARAP3 ARHGAP19 ARHGAP4 ARHGEF18 ARL2 ARL6IP1 ARL8A ARRB2 ASAP3 ASCC2 ASPNAT ASRGL1 ASS1 ATG4D ATP2C1 ATP6V1F ATP7A ATP8B2 ATP9A ATXN1L B4GALT4 BAG6 BCL2L11 BCOR BPI BRMS1 BROX BTN3A1 BZW2 C1QTNF4 C1orf105 C1orf174 C1orf198 CARM1 CARMIL2 CARS1 CASP7 CBFA2T3 CCDC14 CCNE1 CD22 CD69 CDC25B CELF2 CEP131 CEP290 CERCAM CHCHD10 CHERP CKB CLDND1 CLEC5A CLIP1 CLPTM1L CLTB CMTM3 CNIH4 CORO1A CORO6 COXFA4L2 CPSF1 CR1 CREB3L2 CSF1R CUTA CXCL1 CXCR2 CYB561 DDIT4 DHRS11 DNAAF3 DNAJB9 DNMT1 DUS3L DYNLRB1 E2F8 E4F1 EAPP ECE1 EIF3CL EMID1 EML3 ENO1 ENTREP3 EPB41 EPDR1 EPHB6 ERAS ERGIC2 ERVFRD-1 ESPL1 EXD2 F11R FADS2 FAM180B FILIP1L FKBP8 FLNA FNDC3A FRY FUBP1 FXYD5 GARRE1 GBA1 GDAP1 GDPD3 GFUS GHRL GOLGA8O GOLM2 GPAA1 GPAT2 GRIK5 GRINA GRK6 HADHA HAPLN3 HASPIN HBP1 HDAC3 HMGA1 HSD17B10 HTATIP2 IBTK IDH3G IER3IP1 IGFBP4 IGLL1 IKBKE IKZF1 IMPDH2 IRAG1 ITGA5 ITM2A JAM2 KAT6A KCNAB2 KCNN4 KDM4A KISS1R KLHDC3 KPNA1 KRCC1 KRI1 LAMC3 LARGE2 LDLRAD2 LEPROT LGALS3BP LIX1L LLGL1 LPCAT3 LPXN LRBA LRG1 LRRC17 LY6E M1AP MAF1 MAGED2 MAN2B1 MAP4K1 MAP7D1 MAPK3 MARS2 MCAM MCM2 MDH2 MEGF8 MFAP4 MFNG MFSD8 MINDY3 MKNK2 MLST8 MNDA MOGS MPST MRC2 MRS2 MSRB3 MT-CO2 MTFR1 MTHFD1L MTHFD2 MVD MYOZ3 MYRF NAT14 NBL1 NDUFS8 NDUFV2 NF2 NIP7 NKD2 NOMO1 NOMO2 NOMO3 NPIPA3 NSMCE2 NT5DC2 OAZ1 OCIAD2 OLFML2A ORAI2 OSM P2RX1 PAK1 PAM PAQR4 PAQR6 PAXX PBRM1 PCBP4 PCK2 PCMTD1 PDCD4 PEF1 PER1 PGF PGM1 PI4KA PKM PLPP5 PLPP6 POLD1 POLE POLR2E PON2 PPP2R5D PRKAG1 PRKCB PRMT5 PROS1 PSMC4 PTK7 RAB12 RAB15 RAB1B RABL2A RAC3 RAP2C RAPGEF3 RASGRP2 RASGRP3 RBM14 RCN1 RECQL4 REEP2 REEP5 RELL2 RETREG3 RIDA RIMKLB RIOX1 RNF103 RNF157 RNH1 RPA1 RPS28 RPS6KA1 RPS6KA2 RPS6KL1 RUFY1 RUFY2 S100A13 SACM1L SCAMP2 SCARB2 SCN1B SDHB SEC24C SELENOI SEMA4A SERPINH1 SESN3 SHMT2 SIGLEC10 SLC1A4 SLC22A16 SLC25A1 SLC3A2 SLC43A3 SLC5A3 SMAD1 SMARCC2 SMIM24 SNRNP27 SPN SPPL2A ST3GAL5 ST3GAL6 STEAP3 STK24 STK26 STS SUCNR1 SUN3 SYTL1 TBC1D17 TECR TESC TEX261 TEX30 THAP5 TIE1 TIMM50 TIPE2 TM2D1 TM7SF2 TMED4 TMEM273 TMEM38B TMEM39B TMEM71 TMEM87A TMEM94 TMSB10 TNFRSF1A TP53INP1 TPSB2 TRANK1 TRH TRIB2 TRIM47 TRO TROAP TRPM2 TSC2 TSPAN15 TSPAN5 TSPAN7 TSPYL2 TTC14 TTC7A TWF1 TWF2 UAP1L1 UBA3 UBASH3B UBE2C UBE2W UCP2 URB1 USP11 VAT1 VMP1 VPS16 WARS1 WASHC4 WDR41 XPNPEP1 YARS1 ZC3H6 ZCRB1 ZFYVE16 ZMAT1 ZMYND11 ZNF296

Column: 12964_2024_1970_MOESM1_ESM.xlsx-THREE-Input_for_pathway_analysis_after_cutoff
Genes (889): AACS AATF ABCA2 ABCA3 ABCA7 ABCB10 ABCC5 ABCD1 ABHD12 ABHD14B ABRACL ACAP1 ACBD5 ACD ACE ACSL1 ACSM3 ACTG1 ACTL8 ACTN4 ADAM15 ADAMTS7 ADCY7 ADM2 ADRA2A ADRM1 AFF2 AGFG2 AIFM2 AKAP19 AKR1B1 AKT1S1 ALDH1B1 ALDH1L2 ALDH2 ALDH3B1 ALG5 ALG9 ALOX5AP ANKRD13A ANKS1A ANPEP ANTXR1 ANXA4 AP1B1 AP1S2 AP2M1 AP3S1 APAF1 APLP1 APOL6 ARAP3 ARC ARHGAP18 ARHGAP19 ARHGAP4 ARHGEF18 ARID3A ARID3B ARK2N ARL10 ARL2 ARL6IP1 ARL8A ARRB2 ARRDC3 ASAP3 ASCC2 ASF1B ASIC1 ASPH ASPNAT ASRGL1 ASS1 ATF4 ATG14 ATG4D ATOSB ATP1B1 ATP2C1 ATP6V1F ATP7A ATP8B2 ATP9A ATXN1L AURKB B3GALNT2 B4GALT4 B4GALT6 BAALC BAG6 BCCIP BCL2L11 BCL7A BCOR BCR BEST1 BNIP3L BRMS1 BROX BRWD3 BTBD3 BTF3L4 BTG3 BTN3A1 BZW2 C1GALT1C1 C1QTNF4 C1orf174 C1orf198 C5orf15 C6orf120 CACNB1 CAD CAPN2 CAPN7 CARM1 CASP7 CAT CBFA2T3 CBX4 CCDC122 CCDC14 CCDC7 CCDC90B CCNE1 CD109 CD22 CD33 CD58 CD69 CD74 CD79A CD99L2 CDC25B CDC37L1 CDC42BPG CDH5 CDKN1A CDT1 CEBPD CELF2 CEP290 CERCAM CFL2 CFLAR CGN CHAC1 CHCHD10 CHD3 CHERP CHKA CHMP5 CHPF CIZ1 CKB CLCN5 CLDN12 CLDND1 CLEC16A CLIC4 CLIP1 CLPP CLPTM1L CLTB CLUH CMTM3 CMTM4 CMTM7 CNDP2 CNIH4 COMMD6 CORO1A CORO2A CORO6 COXFA4L2 CPNE7 CPSF1 CPT1A CPXM1 CREB3L2 CREBL2 CRIPT CRK CRTC2 CSF1R CST3 CTNS CUTA CUX2 CWC15 CXCR2 CYB561 DAAM1 DAP DAPK1 DAZAP2 DCPS DCTN6 DDA1 DDIT4 DERL2 DHRS11 DHTKD1 DHX16 DHX8 DIXDC1 DNAAF3 DNAJB5 DNAJB9 DNASE2 DNMT1 DNMT3A DPP9 DPY30 DPYSL2 DRAM1 DRC8 DUS3L DUSP16 DYNLL2 DYNLRB1 DYSF E2F2 E2F8 E4F1 EAPP ECE1 ECI1 EEF2 EFHB EFHD2 EIF1 EIF2AK3 EIF3CL ELMO1 ELMOD2 EMID1 EML3 ENO1 ENTREP3 EOGT EPB41 EPB41L1 EPDR1 EPHB6 EPN1 ERAS ERGIC2 ERVFRD-1 ESPL1 ESYT1 ETV5 ETV6 EVI5L EVPL EXD2 EXT2 F11R FADS2 FAM171A1 FAM180B FANCC FASN FBXO41 FBXW2 FCHO2 FEN1 FEZ2 FGD4 FGFR1 FGGY FIBP FILIP1L FJX1 FKBP8 FLNA FLNB FMNL2 FNDC3A FNIP2 FOXK2 FOXO4 FRY FUBP1 FUCA1 FUCA2 FURIN FXYD5 G6PD GAA GABPB2 GALNT3 GALNT6 GARRE1 GBA1 GDAP1 GDPD3 GFPT1 GFUS GHRL GID8 GM2A GNA12 GNG12 GNS GOLGA5 GOLGA8O GOLGB1 GOLM2 GPAA1 GPAT2 GPR137B GPR180 GPT2 GRIK5 GRINA GRK6 GSDMB GSE1 GTF2F1 GTPBP1 GTSE1 HADHA HAPLN3 HBP1 HDAC3 HGSNAT HIP1 HIP1R HIPK2 HIPK3 HMGA1 HPCAL1 HSD17B10 HTATIP2 IBTK ICAM1 IDH1 IDH3G IER3IP1 IGFBP4 IGLL1 IKBKE IL1B IL1RAP IMMP2L IMPA2 IMPDH2 INCENP INIP INPP4B INTS1 IQSEC1 IRAG1 ITGA5 ITGA9 ITGB1 ITGB3BP ITPK1 JAM2 JDP2 JUN JUND JUP KAT6A KATNAL1 KATNB1 KCNAB2 KCNN4 KCTD12 KCTD5 KDELR1 KDM4A KHSRP KIAA0319L KIFC1 KISS1R KLF10 KLHDC3 KPNA1 KPNA5 KRCC1 KRI1 KSR1 LAGE3 LAMC3 LAMP1 LAPTM4A LDLRAD2 LEPROT LGALS3BP LIG1 LIMK1 LIX1L LLGL1 LMAN1 LMLN LMNB2 LPCAT2 LPCAT3 LPXN LRBA LRG1 LRRC14 LRRC17 LRRC37B LRRC61 LSM14B LUZP1 LY6E LYL1 M1AP M6PR MAF1 MAGED2 MAGEF1 MAN2B1 MAP2K4 MAP2K7 MAP3K11 MAP4K1 MAP7D1 MAPK11 MAPK3 MAPRE2 MARS2 MARVELD1 MAST1 MBD5 MBLAC2 MBOAT1 MCAM MCM2 MCM5 MCM6 MCOLN2 MDH2 MDM2 MED14 MEGF8 MEX3A MFAP4 MFN2 MFNG MFSD2B MFSD8 MGAM MGAT4A MGLL MIB1 MID1IP1 MKI67 MKNK2 MLST8 MOGS MPO MPRIP MPST MPZL1 MRC2 MRPL33 MRS2 MSRB3 MT-CO2 MTFR1 MTHFD1L MTHFD2 MTOR MTSS1 MVD MYC MYH10 MYOZ3 MYRF MZT1 MZT2A NAA30 NACC2 NAGLU NANOS1 NAT10 NAT14 NBL1 NCAPD2 NCK2 NCKAP5L NCOA7 NDST1 NDUFB1 NDUFS8 NDUFV2 NECAP1 NEK7 NELFA NEU1 NF2 NFATC2 NHSL1 NHSL3 NIP7 NISCH NKD2 NLGN2 NLRC5 NOMO1 NOMO2 NOMO3 NOTCH3 NPIPA3 NPM3 NPR3 NPRL3 NQO2 NR1H2 NR6A1 NRXN2 NSMCE2 NT5DC2 NT5E NUCB1 NUDT19 NUP210 NUP93 OAZ1 OCIAD2 OLFML2A ORAI2 ORC1 OSCAR OSM OXSR1 P2RX1 PABPC1 PACS1 PADI4 PAK1 PAK4 PALD1 PAM PAQR4 PAQR6 PARP1 PBRM1 PBXIP1 PC PCBP4 PCIF1 PCK2 PCMTD1 PDCD4 PDIA4 PDIA5 PDPR PEF1 PER1 PFDN4 PFKFB3 PGF PGM1 PHF13 PHGDH PHLDB3 PI4KA PIP4K2A PIR PKM PLAC8 PLBD2 PLCD3 PLEC PLEKHA3 PLP2 PLTP PLXND1 POLD1 POLE POLH POLR2E POLR3A POLR3D POLRMT PON2 POP7 POR PPARGC1B PPP1R15A PPP2R5D PRDM8 PRDX5 PRKAG1 PRKCB PRKCD PRKX PRMT2IP PRMT5 PROS1 PRPF8 PRR11 PRRC2A PSAT1 PSEN1 PSMC4 PTK7 PTPRF PTPRG PTS PXMP4 PYGB QKI QPCTL QSER1 RAB11B RAB12 RAB15 RAB1B RABIF RABL2A RAC2 RAC3 RAI14 RAP2B RAP2C RAPGEF1 RAPGEF3 RASGRP2 RASGRP3 RASSF2 RASSF3 RBM14 RCAN3 RCN1 RCOR1 RECQL4 REEP2 REEP5 RELL1 RELL2 REXO1 RGS9 RHOG RICTOR RIMKLB RIMS3 RNF103 RNF11 RNF144A RNF149 RNF150 RNF157 RNF208 RNF38 RNH1 RPA1 RPL28 RPRD1A RPS15 RPS28 RPS6KA1 RPS6KA2 RPS6KL1 RRP1B RSPH3 RUFY1 RUFY2 RXRA S100A13 S100A9 SACM1L SAPCD2 SAR1A SASH3 SCAMP2 SCAMP5 SCAP SCARB2 SCN1B SCYL2 SDE2 SDHB SEC23A SEC24C SEMA4A SENP5 SERINC1 SERPINA1 SERPINH1 SESN2 SESN3 SET SGPL1 SGSM2 SHE SHISA2 SHMT2 SIGLEC10 SIN3B SIPA1L2 SLC16A3 SLC16A7 SLC17A5 SLC1A4 SLC1A5 SLC22A16 SLC25A1 SLC25A12 SLC27A4 SLC29A1 SLC2A13 SLC2A4RG SLC30A6 SLC30A7 SLC35E2B SLC36A1 SLC38A1 SLC39A10 SLC39A14 SLC39A6 SLC3A2 SLC43A3 SLC45A3 SLC5A3 SLC7A11 SLC7A5 SLU7 SMARCC2 SMIM3 SMURF2 SNAPC1 SND1 SNRNP27 SNRPA SPCS3 SPINT1 SPN SPNS2 SPPL2A SPR SRSF8 SS18 ST3GAL2 ST3GAL5 ST3GAL6 STAM2 STAT5B STC2 STEAP3 STK17B STK24 STK38 STMN3 STS STX7 STYX SUB1 SUCLG2 SYTL1 TADA2B TANC2 TBC1D17 TBC1D8 TBKBP1 TECR TEF TESC TEX261 TEX30 TFDP1 TGFBR2 TGFBRAP1 THAP5 THBD THOC6 THSD1 TIE1 TIMM50 TIPE2 TK1 TKT TLN1 TLR2 TM2D1 TM7SF2 TMA16 TMC8 TMED4 TMED5 TMEM192 TMEM38B TMEM39B TMEM59 TMEM68 TMEM71 TMEM87A TMEM9B TMSB10 TMX3 TMX4 TNFRSF1A TNFSF13B TNIP2 TNRC18 TONSL TP53INP1 TPCN1 TPRA1 TPRN TRAF7 TRANK1 TRH TRIB2 TRIM25 TRIM47 TRIM8 TRO TROAP TRPM2 TSC2 TSHZ3 TSPAN15 TSPAN33 TSPAN5 TSPAN7 TSPYL2 TTC14 TTC7A TTI1 TTLL12 TTLL3 TUBB4A TWF1 TWF2 TYRO3 UAP1L1 UBA3 UBASH3B UBE2C UBE2D2 UBE2J1 UBE2W UCP2 ULBP1 ULBP3 UPF1 URB1 USF2 USP11 USP13 USP40 USP44 VANGL1 VAT1 VCL VDAC3 VDR VMP1 VOPP1 VPS16 VPS18 WDFY3 WDR18 WDR41 WFDC1 XAB2 XPNPEP1 XYLB YES1 YIF1B YIPF6 YWHAG ZBTB41 ZBTB6 ZBTB7A ZC3H6 ZCRB1 ZER1 ZFYVE16 ZHX2 ZMAT1 ZMYND11 ZNF117 ZNF121 ZNF282 ZNF296 ZNF385C ZNF467 ZNF574 ZNF680 ZNF804A

Column: 12964_2024_1970_MOESM1_ESM.xlsx-FOUR-Input_for_pathway_analysis_after_cutoff
Genes (540): ABCA7 ABCB10 ABCD1 ABHD12 ABRACL ACBD5 ACSL1 ACSM3 ACTL8 ADAMTS7 ADCY7 ADM2 ADRA2A ADRM1 AFF2 AGFG2 AIFM2 AKAP19 ALDH1B1 ALDH1L2 ALDH2 ALDH3B1 ALG5 ALOX5AP ANKS1A ANPEP ANTXR1 ANXA4 AP1B1 APAF1 APOL6 ARC ARHGAP18 ARID3A ARID3B ARK2N ARL10 ARRDC3 ASF1B ASIC1 ASPH ATF4 ATG14 ATOSB ATP1B1 AURKB B3GALNT2 B4GALT6 BAALC BCCIP BCL7A BCR BEST1 BNIP3L BRWD3 BTBD3 BTF3L4 BTG3 C1GALT1C1 C5orf15 C6orf120 CAD CAPN2 CAPN7 CAT CBX4 CCDC122 CCDC7 CCDC90B CD109 CD33 CD58 CD74 CD79A CD99L2 CDC37L1 CDC42BPG CDH5 CDKN1A CDT1 CEBPD CFL2 CFLAR CGN CHAC1 CHD3 CHKA CHMP5 CHPF CIZ1 CLCN5 CLDN12 CLEC16A CLIC4 CLPP CLUH CMTM4 CMTM7 CNDP2 COMMD6 CORO2A CPNE7 CPT1A CPXM1 CREBL2 CRIPT CRK CRTC2 CST3 CTNS CUX2 CWC15 DAAM1 DAP DAPK1 DAZAP2 DCPS DCTN6 DDA1 DERL2 DHTKD1 DHX16 DHX8 DIXDC1 DNAJB5 DNASE2 DNMT3A DPP9 DPY30 DPYSL2 DRAM1 DRC8 DUSP16 DYNLL2 DYSF E2F2 ECI1 EEF2 EFHB EFHD2 EIF1 EIF2AK3 ELMO1 ELMOD2 EOGT EPB41L1 EPN1 ESYT1 ETV5 ETV6 EVI5L EVPL EXT2 FAM171A1 FANCC FASN FBXO41 FBXW2 FCHO2 FEN1 FEZ2 FGD4 FGFR1 FGGY FIBP FJX1 FLNB FMNL2 FNIP2 FOXK2 FOXO4 FUCA1 FUCA2 FURIN G6PD GAA GABPB2 GALNT3 GALNT6 GFPT1 GID8 GM2A GNA12 GNG12 GNS GOLGA5 GOLGB1 GPR137B GPR180 GPT2 GSDMB GSE1 GTF2F1 GTPBP1 GTSE1 HGSNAT HIP1 HIP1R HIPK2 HIPK3 HPCAL1 ICAM1 IDH1 IL1B IL1RAP IMMP2L IMPA2 INCENP INIP INPP4B INTS1 IQSEC1 ITGA9 ITGB1 ITGB3BP ITPK1 JDP2 JUN JUND JUP KATNAL1 KATNB1 KCTD12 KCTD5 KDELR1 KHSRP KIAA0319L KIFC1 KLF10 KPNA5 KSR1 LAGE3 LAMP1 LAPTM4A LIG1 LIMK1 LMAN1 LMLN LMNB2 LPCAT2 LRRC14 LRRC37B LRRC61 LSM14B LUZP1 LYL1 M6PR MAGEF1 MAP2K4 MAP2K7 MAP3K11 MAPK11 MAPRE2 MARVELD1 MAST1 MBD5 MBLAC2 MBOAT1 MCM5 MCM6 MCOLN2 MDM2 MED14 MEX3A MFN2 MFSD2B MGAM MGAT4A MGLL MIB1 MID1IP1 MKI67 MPO MPRIP MPZL1 MRPL33 MTOR MTSS1 MYC MYH10 MZT1 MZT2A NAA30 NACC2 NAGLU NANOS1 NAT10 NCAPD2 NCK2 NCKAP5L NCOA7 NDST1 NDUFB1 NECAP1 NEK7 NELFA NEU1 NFATC2 NHSL1 NHSL3 NISCH NLGN2 NLRC5 NOTCH3 NPM3 NPR3 NPRL3 NQO2 NR1H2 NR6A1 NRXN2 NT5E NUCB1 NUDT19 NUP210 NUP93 ORC1 OSCAR OXSR1 PABPC1 PACS1 PADI4 PAK4 PALD1 PARP1 PBXIP1 PC PCIF1 PDIA4 PDIA5 PDPR PFDN4 PFKFB3 PHF13 PHGDH PHLDB3 PIP4K2A PIR PLAC8 PLBD2 PLCD3 PLEC PLEKHA3 PLP2 PLTP PLXND1 POLH POLR3A POLR3D POLRMT POP7 POR PPARGC1B PPP1R15A PRDM8 PRDX5 PRKCD PRKX PRMT2IP PRPF8 PRR11 PRRC2A PSAT1 PSEN1 PTPRF PTPRG PTS PXMP4 PYGB QKI QPCTL QSER1 RAB11B RABIF RAC2 RAI14 RAP2B RAPGEF1 RASSF2 RASSF3 RCAN3 RCOR1 RELL1 REXO1 RGS9 RHOG RICTOR RIMS3 RNF11 RNF144A RNF149 RNF150 RNF208 RNF38 RPL28 RPRD1A RPS15 RRP1B RSPH3 RXRA S100A9 SAPCD2 SAR1A SASH3 SCAMP5 SCAP SCYL2 SDE2 SEC23A SENP5 SERINC1 SERPINA1 SESN2 SET SGPL1 SGSM2 SHE SHISA2 SIN3B SIPA1L2 SLC16A3 SLC16A7 SLC17A5 SLC1A5 SLC25A12 SLC27A4 SLC29A1 SLC2A13 SLC2A4RG SLC30A6 SLC30A7 SLC35E2B SLC36A1 SLC38A1 SLC39A10 SLC39A14 SLC39A6 SLC45A3 SLC7A11 SLC7A5 SLU7 SMIM3 SMURF2 SNAPC1 SND1 SNRPA SPCS3 SPINT1 SPNS2 SPR SRSF8 SS18 ST3GAL2 STAM2 STAT5B STC2 STK17B STK38 STMN3 STX7 STYX SUB1 SUCLG2 TADA2B TANC2 TBC1D8 TBKBP1 TEF TFDP1 TGFBR2 TGFBRAP1 THBD THOC6 THSD1 TK1 TKT TLN1 TLR2 TMA16 TMC8 TMED5 TMEM192 TMEM59 TMEM68 TMEM9B TMX3 TMX4 TNFSF13B TNIP2 TNRC18 TONSL TPCN1 TPRA1 TPRN TRAF7 TRIM25 TRIM8 TSHZ3 TSPAN33 TTI1 TTLL12 TTLL3 TUBB4A TYRO3 UBE2D2 UBE2J1 ULBP1 ULBP3 UPF1 USF2 USP13 USP40 USP44 VANGL1 VCL VDAC3 VDR VOPP1 VPS18 WDFY3 WDR18 XAB2 XYLB YES1 YIF1B YIPF6 YWHAG ZBTB41 ZBTB6 ZBTB7A ZER1 ZHX2 ZNF117 ZNF121 ZNF282 ZNF385C ZNF467 ZNF574 ZNF680 ZNF804A
